Paper: PMC7658920
Gene lists read by software from the paper's tables and supplementary files (Rummagene). Names were converted to human gene symbols, whatever the organism studied; row order is not kept.

Column: fonc-10-565031.nxml--Position; fonc-10-565031.nxml--Gene_name
Caption: the same genes are detected by multiple probes on the Affymetrix platform used ( **Table 3**)  Expression levels of genes identified by DMRs between S45F and T41A DTF samplesCCDC6FOXK2DUX4L6NLRP4NOC4LPERM1
Genes (5): CCDC6, FOXK2, NLRP4, NOC4L, PERM1
